Paper: PMC12591994
Source: Rummagene, which extracts columns of genes from supplementary tables. Genes are given as human symbols even where the study used another organism, and not in the table's order.

Column: ALZ-21-e70845.nxml-TABLE_2-Gene
Genes (18): TREM2, UBQLN2, VCP, BIN1, TRPC6, GRN, CLU, GBA1, ABCA7, APOE, UBQLN4, TREML2, APOC1, MS4A6A, TMEM106B, TMEM175, PSEN2, SNCA
